Gene lists read by software from the paper's tables and supplementary files (Rummagene). Names were converted to human gene symbols, whatever the organism studied; row order is not kept.

Genes (1606): ADNP, ADNP2, AEBP1, AEBP2, AHCTF1, AHDC1, AHR, AHRR, AIRE, AKAP8, AKAP8L, AKNA, ALX1, ALX3, ALX4, ANHX, ANKZF1, AR, ARGFX, ARHGAP35, ARID2, ARID3A, ARID3B, ARID3C, ARID5A, ARID5B, ARNT, ARNT2, ARX, ASCL1, ASCL2, ASCL3, ASCL4, ASCL5, ASH1L, ATF1, ATF2, ATF3, ATF4, ATF5, ATF6, ATF6B, ATF7, ATMIN, ATOH1, ATOH7, ATOH8, BACH1, BACH2, BARHL1, BARHL2, BARX1, BARX2, BATF, BATF2, BATF3, BAZ2A, BAZ2B, BBX, BCL11A, BCL11B, BCL6, BCL6B, BHLHA15, BHLHA9, BHLHE22, BHLHE23, BHLHE40, BHLHE41, BMAL1, BMAL2, BNC1, BNC2, BPTF, BRF2, BSX, CAMTA1, CAMTA2, CARF, CASZ1, CBX2, CC2D1A, CCDC17, CDC5L, CDX1, CDX2, CDX4, CEBPA, CEBPB, CEBPD, CEBPE, CEBPG, CEBPZ, CENPA, CENPB, CENPS, CENPT, CENPX, CGGBP1, CHAMP1, CHCHD3, CIC, CLOCK, CPEB1, CPXCR1, CREB1, CREB3, CREB3L1, CREB3L2, CREB3L3, CREB3L4, CREB5, CREBL2, CREBZF, CREM, CRX, CSRNP1, CSRNP2, CSRNP3, CTCF, CTCFL, CUX1, CUX2, CXXC1, CXXC4, CXXC5, DACH1, DACH2, DBP, DBX1, DBX2, DDIT3, DEAF1, DLX1, DLX2, DLX3, DLX4, DLX5, DLX6, DMBX1, DMRT1, DMRT2, DMRT3, DMRTA1, DMRTA2, DMRTB1, DMRTC2, DMTF1, DNMT1, DNTTIP1, DOT1L, DPF1, DPF3, DPRX, DR1, DRAP1, DRGX, DUX4, DUXA, DZIP1, E2F1, E2F2, E2F3, E2F4, E2F5, E2F6, E2F7, E2F8, E4F1, EBF1, EBF2, EBF3, EBF4, EEA1, EGR1, EGR2, EGR3, EGR4, EHF, ELF1, ELF2, ELF3, ELF4, ELF5, ELK1, ELK3, ELK4, EMX1, EMX2, EN1, EN2, EOMES, EPAS1, ERF, ERG, ESR1, ESR2, ESRRA, ESRRB, ESRRG, ESX1, ETS1, ETS2, ETV1, ETV2, ETV3, ETV3L, ETV4, ETV5, ETV6, ETV7, EVX1, EVX2, FAM170A, FBXL19, FERD3L, FEV, FEZF1, FEZF2, FIGLA, FIZ1, FLI1, FLYWCH1, FOS, FOSB, FOSL1, FOSL2, FOXA1, FOXA2, FOXA3, FOXB1, FOXB2, FOXC1, FOXC2, FOXD1, FOXD2, FOXD3, FOXD4, FOXD4L1, FOXD4L3, FOXD4L4, FOXD4L5, FOXD4L6, FOXE1, FOXE3, FOXF1, FOXF2, FOXG1, FOXH1, FOXI1, FOXI2, FOXI3, FOXJ1, FOXJ2, FOXJ3, FOXK1, FOXK2, FOXL1, FOXL2, FOXM1, FOXN1, FOXN2, FOXN3, FOXN4, FOXO1, FOXO3, FOXO4, FOXO6, FOXP1, FOXP2, FOXP3, FOXP4, FOXQ1, FOXR1, FOXR2, FOXS1, GABPA, GATA1, GATA2, GATA3, GATA4, GATA5, GATA6, GATAD2A, GATAD2B, GBX1, GBX2, GCM1, GCM2, GFI1, GFI1B, GLI1, GLI2, GLI3, GLI4, GLIS1, GLIS2, GLIS3, GLMP, GLYR1, GMEB1, GMEB2, GPBP1, GPBP1L1, GRHL1, GRHL2, GRHL3, GSC, GSC2, GSX1, GSX2, GTF2B, GTF2I, GTF2IRD1, GTF2IRD2, GTF2IRD2B, GTF3A, GZF1, HAND1, HAND2, HBP1, HDX, HELT, HES1, HES2, HES3, HES4, HES5, HES6, HES7, HESX1, HEY1, HEY2, HEYL, HHEX, HIC1, HIC2, HIF1A, HIF3A, HINFP, HIVEP1, HIVEP2, HIVEP3, HLF, HLX, HMBOX1, HMG20A, HMG20B, HMGA1, HMGA2, HMGN3, HMX1, HMX2, HMX3, HNF1A, HNF1B, HNF4A, HNF4G, HOMEZ, HOXA1, HOXA10, HOXA11, HOXA13, HOXA2, HOXA3, HOXA4, HOXA5, HOXA6, HOXA7, HOXA9, HOXB1, HOXB13, HOXB2, HOXB3, HOXB4, HOXB5, HOXB6, HOXB7, HOXB8, HOXB9, HOXC10, HOXC11, HOXC12, HOXC13, HOXC4, HOXC5, HOXC6, HOXC8, HOXC9, HOXD1, HOXD10, HOXD11, HOXD12, HOXD13, HOXD3, HOXD4, HOXD8, HOXD9, HSF1, HSF2, HSF4, HSF5, HSFX1, HSFX2, HSFY1, HSFY2, IKZF1, IKZF2, IKZF3, IKZF4, IKZF5, INSM1, INSM2, IRF1, IRF2, IRF3, IRF4, IRF5, IRF6, IRF7, IRF8, IRF9, IRX1, IRX2, IRX3, IRX4, IRX5, IRX6, ISL1, ISL2, ISX, JAZF1, JDP2, JRK, JRKL, JUN, JUNB, JUND, KAT7, KCMF1, KCNIP3, KDM2A, KDM2B, KDM5B, KIN, KLF1, KLF10, KLF11, KLF12, KLF13, KLF14, KLF15, KLF16, KLF17, KLF2, KLF3, KLF4, KLF5, KLF6, KLF7, KLF8, KLF9, KMT2A, KMT2B, L3MBTL1, L3MBTL3, L3MBTL4, LBX1, LBX2, LCOR, LCORL, LEF1, LEUTX, LHX1, LHX2, LHX3, LHX4, LHX5, LHX6, LHX8, LHX9, LIN28A, LIN28B, LIN54, LMX1A, LMX1B, LTF, LYL1, MAF, MAFA, MAFB, MAFF, MAFG, MAFK, MAX, MAZ, MBD1, MBD2, MBD3, MBD4, MBD6, MBNL2, MECOM, MECP2, MEF2A, MEF2B, MEF2C, MEF2D, MEIS1, MEIS2, MEIS3, MEOX1, MEOX2, MESP1, MESP2, MGA, MITF, MIXL1, MKX, MLX, MLXIP, MLXIPL, MNT, MNX1, MSANTD1, MSANTD3, MSANTD4, MSC, MSGN1, MSX1, MSX2, MTERF1, MTERF2, MTERF3, MTERF4, MTF1, MTF2, MXD1, MXD3, MXD4, MXI1, MYB, MYBL1, MYBL2, MYC, MYCL, MYCN, MYF5, MYF6, MYNN, MYOD1, MYOG, MYPOP, MYRF, MYRFL, MYSM1, MYT1, MYT1L, MZF1, NACC2, NAIF1, NANOG, NANOGNB, NANOGP8, NCOA1, NCOA2, NCOA3, NEUROD1, NEUROD2, NEUROD4, NEUROD6, NEUROG1, NEUROG2, NEUROG3, NFAT5, NFATC1, NFATC2, NFATC3, NFATC4, NFE2, NFE2L1, NFE2L2, NFE2L3, NFIA, NFIB, NFIC, NFIL3, NFIX, NFKB1, NFKB2, NFXL1, NFYA, NFYB, NFYC, NHLH1, NHLH2, NKRF, NKX1-1, NKX1-2, NKX2-1, NKX2-2, NKX2-3, NKX2-4, NKX2-6, NKX2-8, NKX3-1, NKX3-2, NKX6-1, NKX6-2, NKX6-3, NME2, NOBOX, NOTO, NPAS1, NPAS2, NPAS3, NPAS4, NR0B1, NR1D1, NR1D2, NR1H2, NR1H3, NR1H4, NR1I2, NR2C1, NR2C2, NR2E1, NR2E3, NR2F1, NR2F2, NR2F6, NR3C1, NR4A1, NR5A1, NR5A2, NR6A1, NRF1, NRL, OLIG1, OLIG2, OLIG3, ONECUT1, ONECUT2, ONECUT3, OSR1, OSR2, OTP, OTX1, OTX2, OVOL1, OVOL2, OVOL3, PA2G4, PATZ1, PAX1, PAX2, PAX3, PAX4, PAX5, PAX6, PAX7, PAX8, PAX9, PBX1, PBX2, PBX3, PBX4, PCGF2, PCGF6, PDX1, PEG3, PGR, PHF1, PHF20, PHF21A, PHOX2A, PHOX2B, PIN1, PITX1, PITX2, PITX3, PKNOX1, PKNOX2, PLAG1, PLAGL1, PLAGL2, PLSCR1, POGK, POU1F1, POU2AF1, POU2F1, POU2F2, POU2F3, POU3F1, POU3F2, POU3F3, POU3F4, POU4F1, POU4F2, POU4F3, POU5F1, POU5F1B, POU5F2, POU6F1, POU6F2, PPARA, PPARD, PPARG, PRDM1, PRDM10, PRDM12, PRDM13, PRDM14, PRDM15, PRDM16, PRDM2, PRDM4, PRDM5, PRDM6, PRDM8, PRDM9, PREB, PRMT3, PROP1, PROX1, PROX2, PRR12, PRRX1, PRRX2, PTF1A, PURA, PURB, PURG, RAG1, RARA, RARB, RARG, RAX, RAX2, RBAK, RBCK1, RBPJ, RBPJL, RBSN, REL, RELA, RELB, REPIN1, REST, REXO4, RFX1, RFX2, RFX3, RFX4, RFX5, RFX6, RFX7, RFX8, RHOXF1, RHOXF2, RHOXF2B, RLF, RORA, RORB, RREB1, RUNX1, RUNX2, RUNX3, RXRA, RXRB, RXRG, SAFB, SAFB2, SALL1, SALL2, SALL3, SALL4, SATB1, SATB2, SCAND3, SCMH1, SCML4, SCRT1, SCRT2, SCX, SEBOX, SETBP1, SETDB1, SETDB2, SGSM2, SHOX, SHOX2, SIM1, SIM2, SIX1, SIX2, SIX3, SIX4, SIX5, SIX6, SKI, SKIL, SKOR1, SKOR2, SLC2A4RG, SMAD1, SMAD3, SMAD4, SMAD5, SMAD9, SMYD3, SNAI1, SNAI2, SNAI3, SNAPC2, SNAPC4, SNAPC5, SOHLH1, SOHLH2, SON, SOX1, SOX10, SOX11, SOX12, SOX13, SOX14, SOX15, SOX17, SOX18, SOX2, SOX21, SOX3, SOX30, SOX4, SOX5, SOX6, SOX7, SOX8, SOX9, SP1, SP100, SP110, SP140, SP140L, SP2, SP3, SP4, SP5, SP6, SP7, SP8, SP9, SPDEF, SPEN, SPI1, SPIB, SPIC, SPZ1, SRCAP, SREBF1, SREBF2, SRF, SRY, ST18, STAT1, STAT2, STAT3, STAT4, STAT5A, STAT5B, STAT6, TAL1, TAL2, TBP, TBPL1, TBPL2, TBR1, TBX1, TBX10, TBX15, TBX18, TBX19, TBX2, TBX20, TBX21, TBX22, TBX3, TBX4, TBX5, TBX6, TCF12, TCF15, TCF20, TCF21, TCF23, TCF24, TCF3, TCF4, TCF7, TCF7L1, TCF7L2, TCFL5, TEAD1, TEAD2, TEAD3, TEAD4, TEF, TERB1, TERF1, TERF2, TET1, TET2, TET3, TF, TFAP2A, TFAP2B, TFAP2C, TFAP2D, TFAP2E, TFAP4, TFCP2, TFCP2L1, TFDP1, TFDP2, TFDP3, TFE3, TFEB, TFEC, TGIF1, TGIF2, TGIF2LX, TGIF2LY, THAP1, THAP10, THAP11, THAP12, THAP2, THAP3, THAP4, THAP5, THAP6, THAP7, THAP8, THAP9, THRA, THRB, THYN1, TIGD1, TIGD2, TIGD3, TIGD4, TIGD5, TIGD6, TIGD7, TLX1, TLX2, TLX3, TMF1, TOPORS, TP53, TP63, TP73, TPRX1, TRAFD1, TRERF1, TRPS1, TSC22D1, TSHZ1, TSHZ2, TSHZ3, TTF1, TWIST1, TWIST2, UBP1, UNCX, USF1, USF2, USF3, VAX1, VAX2, VDR, VENTX, VEZF1, VSX1, VSX2, WIZ, WT1, XBP1, XPA, YBX1, YBX2, YBX3, YY1, YY2, ZBED1, ZBED11, ZBED2, ZBED3, ZBED4, ZBED5, ZBED6, ZBTB1, ZBTB10, ZBTB11, ZBTB12, ZBTB14, ZBTB16, ZBTB17, ZBTB18, ZBTB2, ZBTB20, ZBTB21, ZBTB24, ZBTB25, ZBTB26, ZBTB3, ZBTB32, ZBTB33, ZBTB34, ZBTB35, ZBTB37, ZBTB38, ZBTB39, ZBTB4, ZBTB40, ZBTB41, ZBTB42, ZBTB43, ZBTB44, ZBTB45, ZBTB46, ZBTB47, ZBTB48, ZBTB49, ZBTB5, ZBTB6, ZBTB7A, ZBTB7B, ZBTB7C, ZBTB8A, ZBTB8B, ZBTB9, ZC3H8, ZEB1, ZEB2, ZFAT, ZFHX2, ZFHX3, ZFHX4, ZFP1, ZFP14, ZFP2, ZFP28, ZFP3, ZFP30, ZFP37, ZFP41, ZFP42, ZFP57, ZFP62, ZFP64, ZFP69, ZFP69B, ZFP82, ZFP90, ZFP91, ZFP92, ZFPM1, ZFPM2, ZFTA, ZFX, ZFY, ZGLP1, ZGPAT, ZHX1, ZHX2, ZHX3, ZIC1, ZIC2, ZIC3, ZIC4, ZIC5, ZIK1, ZIM2, ZIM3, ZKSCAN1, ZKSCAN2, ZKSCAN3, ZKSCAN4, ZKSCAN5, ZKSCAN7, ZMAT1, ZMAT4, ZNF10, ZNF100, ZNF101, ZNF107, ZNF112, ZNF114, ZNF117, ZNF12, ZNF121, ZNF124, ZNF132, ZNF133, ZNF134, ZNF135, ZNF136, ZNF138, ZNF14, ZNF140, ZNF141, ZNF142, ZNF143, ZNF146, ZNF148, ZNF154, ZNF155, ZNF157, ZNF16, ZNF160, ZNF165, ZNF169, ZNF17, ZNF174, ZNF175, ZNF177, ZNF18, ZNF180, ZNF181, ZNF182, ZNF184, ZNF189, ZNF19, ZNF197, ZNF2, ZNF20, ZNF202, ZNF205, ZNF207, ZNF208, ZNF212, ZNF213, ZNF214, ZNF215, ZNF217, ZNF22, ZNF221, ZNF222, ZNF223, ZNF224, ZNF225, ZNF226, ZNF227, ZNF229, ZNF23, ZNF230, ZNF232, ZNF233, ZNF234, ZNF235, ZNF236, ZNF24, ZNF248, ZNF25, ZNF250, ZNF251, ZNF253, ZNF254, ZNF256, ZNF257, ZNF26, ZNF260, ZNF263, ZNF264, ZNF266, ZNF267, ZNF268, ZNF273, ZNF274, ZNF275, ZNF276, ZNF277, ZNF28, ZNF280A, ZNF280B, ZNF280C, ZNF280D, ZNF281, ZNF282, ZNF283, ZNF284, ZNF285, ZNF286A, ZNF287, ZNF292, ZNF296, ZNF3, ZNF30, ZNF300, ZNF302, ZNF304, ZNF311, ZNF316, ZNF317, ZNF318, ZNF319, ZNF32, ZNF320, ZNF322, ZNF324, ZNF324B, ZNF326, ZNF329, ZNF331, ZNF333, ZNF334, ZNF335, ZNF337, ZNF33A, ZNF33B, ZNF34, ZNF341, ZNF343, ZNF345, ZNF346, ZNF347, ZNF35, ZNF350, ZNF354A, ZNF354B, ZNF354C, ZNF358, ZNF362, ZNF365, ZNF367, ZNF37A, ZNF382, ZNF383, ZNF384, ZNF385A, ZNF385B, ZNF385C, ZNF385D, ZNF391, ZNF394, ZNF395, ZNF396, ZNF397, ZNF404, ZNF407, ZNF408, ZNF41, ZNF410, ZNF414, ZNF415, ZNF416, ZNF417, ZNF418, ZNF419, ZNF420, ZNF423, ZNF425, ZNF426, ZNF428, ZNF429, ZNF43, ZNF430, ZNF431, ZNF432, ZNF433, ZNF436, ZNF438, ZNF439, ZNF44, ZNF440, ZNF441, ZNF442, ZNF443, ZNF444, ZNF445, ZNF446, ZNF449, ZNF45, ZNF451, ZNF454, ZNF460, ZNF461, ZNF462, ZNF467, ZNF468, ZNF469, ZNF470, ZNF471, ZNF473, ZNF474, ZNF479, ZNF48, ZNF480, ZNF483, ZNF484, ZNF485, ZNF486, ZNF487, ZNF488, ZNF490, ZNF491, ZNF492, ZNF493, ZNF496, ZNF497, ZNF500, ZNF501, ZNF502, ZNF503, ZNF506, ZNF507, ZNF510, ZNF511, ZNF512, ZNF512B, ZNF513, ZNF514, ZNF516, ZNF517, ZNF518A, ZNF518B, ZNF519, ZNF521, ZNF524, ZNF525, ZNF526, ZNF527, ZNF528, ZNF529, ZNF530, ZNF532, ZNF534, ZNF536, ZNF540, ZNF541, ZNF543, ZNF544, ZNF546, ZNF547, ZNF548, ZNF549, ZNF550, ZNF551, ZNF552, ZNF554, ZNF555, ZNF556, ZNF557, ZNF558, ZNF559, ZNF560, ZNF561, ZNF562, ZNF563, ZNF564, ZNF565, ZNF566, ZNF567, ZNF568, ZNF569, ZNF57, ZNF570, ZNF571, ZNF572, ZNF573, ZNF574, ZNF575, ZNF576, ZNF577, ZNF578, ZNF579, ZNF580, ZNF581, ZNF582, ZNF583, ZNF584, ZNF585A, ZNF585B, ZNF586, ZNF587, ZNF587B, ZNF589, ZNF592, ZNF594, ZNF595, ZNF596, ZNF597, ZNF598, ZNF599, ZNF600, ZNF605, ZNF606, ZNF607, ZNF608, ZNF609, ZNF610, ZNF611, ZNF613, ZNF614, ZNF615, ZNF616, ZNF618, ZNF619, ZNF620, ZNF621, ZNF623, ZNF624, ZNF625, ZNF626, ZNF627, ZNF628, ZNF629, ZNF630, ZNF639, ZNF641, ZNF644, ZNF646, ZNF648, ZNF649, ZNF652, ZNF653, ZNF654, ZNF655, ZNF658, ZNF66, ZNF660, ZNF662, ZNF664, ZNF665, ZNF667, ZNF668, ZNF669, ZNF670, ZNF671, ZNF672, ZNF674, ZNF675, ZNF676, ZNF677, ZNF678, ZNF679, ZNF680, ZNF681, ZNF682, ZNF683, ZNF684, ZNF687, ZNF688, ZNF689, ZNF69, ZNF691, ZNF692, ZNF695, ZNF696, ZNF697, ZNF699, ZNF7, ZNF70, ZNF700, ZNF701, ZNF703, ZNF704, ZNF705A, ZNF705B, ZNF705D, ZNF705G, ZNF706, ZNF707, ZNF708, ZNF709, ZNF71, ZNF710, ZNF711, ZNF713, ZNF714, ZNF716, ZNF717, ZNF718, ZNF721, ZNF724, ZNF726, ZNF727, ZNF728, ZNF729, ZNF730, ZNF732, ZNF735, ZNF736, ZNF737, ZNF74, ZNF740, ZNF746, ZNF747, ZNF749, ZNF750, ZNF75A, ZNF75D, ZNF76, ZNF761, ZNF763, ZNF764, ZNF765, ZNF766, ZNF768, ZNF77, ZNF770, ZNF771, ZNF772, ZNF773, ZNF774, ZNF775, ZNF776, ZNF777, ZNF778, ZNF780A, ZNF780B, ZNF782, ZNF783, ZNF784, ZNF785, ZNF786, ZNF787, ZNF789, ZNF79, ZNF790, ZNF791, ZNF792, ZNF793, ZNF799, ZNF8, ZNF80, ZNF800, ZNF804A, ZNF804B, ZNF805, ZNF808, ZNF81, ZNF813, ZNF814, ZNF816, ZNF821, ZNF823, ZNF827, ZNF829, ZNF83, ZNF830, ZNF831, ZNF835, ZNF836, ZNF837, ZNF84, ZNF841, ZNF843, ZNF844, ZNF845, ZNF846, ZNF85, ZNF850, ZNF852, ZNF853, ZNF860, ZNF865, ZNF875, ZNF878, ZNF879, ZNF880, ZNF883, ZNF888, ZNF891, ZNF90, ZNF91, ZNF92, ZNF93, ZNF98, ZNF99, ZSCAN1, ZSCAN10, ZSCAN12, ZSCAN16, ZSCAN18, ZSCAN2, ZSCAN20, ZSCAN21, ZSCAN22, ZSCAN23, ZSCAN25, ZSCAN26, ZSCAN29, ZSCAN30, ZSCAN31, ZSCAN32, ZSCAN4, ZSCAN5A, ZSCAN5B, ZSCAN5C, ZSCAN9, ZXDA, ZXDB, ZXDC, ZZZ3
Column: Supplemental_Table_S9.xlsx-Supplemental_Table_S9-Unnamed_9

Genes (372): ABCA1, ABCB1, ABCC2, ABCC8, ABCC9, ABL1, ACAA1, ACE, ACHE, ACTN1, ADA, ADH1A, ADORA1, ADORA2A, ADRA1D, ADRA2A, ADRA2B, ADRB1, ADRB2, AGTR1, AKR1C2, ALAD, ALDH2, ALDH3B2, ALK, ALOX5, ALPG, ANXA3, AOC3, APP, AR, ATP1A1, ATP4A, ATP6V1C1, AVPR1A, AVPR2, BCHE, BCL2, BCR, BDKRB2, BMPR2, BTK, C1R, C5, CA1, CA2, CACNA1A, CACNA1C, CACNA1E, CACNA1G, CACNA1I, CACNA1S, CACNA2D1, CACNG1, CALCR, CAMLG, CASR, CCKAR, CCKBR, CCR5, CD19, CD2, CD274, CD33, CD3D, CD44, CD52, CD80, CDK4, CFTR, CHD1, CHRM1, CHRM2, CHRM3, CHRM4, CHRNA10, CHRNA2, CHRNA3, CHRNA4, CKM, CLCN2, CNR2, COMT, CPT1A, CRBN, CRHR1, CSF2RA, CSF3R, CTLA4, CXCR4, CYP11B1, CYP17A1, CYP19A1, CYP21A2, CYP51A1, CYSLTR1, DDC, DGAT2, DHFR, DHODH, DIO3, DNMT1, DPEP1, DPP4, DRD1, DRD2, DRD3, EDNRA, EGFR, ELANE, EPCAM, EPOR, ERBB2, ESR1, F10, F13B, F2, F2R, F3, F5, F7, F8, F9, FADS1, FBF1, FCER1A, FCER1G, FCGR1A, FDPS, FGA, FGF1, FGF13, FGFR2, FKBP1A, FLT1, FN1, FOLH1, FSHR, FTL, FXYD2, GABBR1, GABRA1, GABRA2, GABRB1, GABRB3, GCGR, GGCX, GHR, GHRHR, GLP1R, GLP2R, GLRA3, GNRHR, GRIA1, GRIN1, GRIN2B, GRIN2D, GRIN3A, GSR, GSS, GUCY1A2, GUCY2C, HBA1, HBB, HCAR3, HCRTR1, HDAC1, HMGCR, HPD, HPRT1, HRH1, HRH2, HRH3, HSD11B1, HSD3B1, HTR1A, HTR1B, HTR1D, HTR2A, HTR2B, HTR2C, HTR3A, HTR4, IFNAR1, IFNAR2, IFNGR1, IGF1R, IKBKB, IL11RA, IL12B, IL17A, IL1B, IL1R1, IL23A, IL2RA, IL2RB, IL4R, IL5, IL5RA, IL6, IL6R, IMPDH1, INSR, ITGA2B, ITGA4, ITGAL, ITGB3, JAK1, KCNA1, KCNH2, KCNJ1, KCNJ11, KCNK3, KCNMA1, KDR, KEAP1, KIT, KLKB1, KRT2, LEPR, LHCGR, LPL, M6PR, MAOA, MAOB, MAP2K1, MB, METAP2, MGAM, MME, MMP1, MMP9, MPL, MR1, MRC1, MS4A2, MTNR1A, MTOR, MTR, MTTP, NDUFV3, NPR1, NR1H4, NR3C1, OPRD1, OPRK1, OPRM1, OXTR, P2RY2, PAH, PARP1, PCSK9, PDCD1, PDE10A, PDE3A, PDE4A, PDE4B, PDE4D, PDE5A, PDGFRA, PDGFRB, PDPK1, PDXK, PGR, PIK3CA, PLA2G10, PLA2G1B, PLG, PNLIP, POLA1, POLB, PPARA, PPARD, PPARG, PRDX5, PRKAA1, PRKAB1, PRKCA, PROC, PROCR, PSMB5, PTGER2, PTGER3, PTGFR, PTGIR, PTGS1, PTGS2, PTH1R, PXDN, RARA, RARG, REN, RFK, ROCK1, RPE65, RRM1, RRM2, RXRA, RXRB, RYR1, S1PR1, SCN10A, SCN1A, SCN5A, SCNN1G, SCTR, SERPINC1, SERPIND1, SHMT1, SIGMAR1, SLAMF7, SLC12A1, SLC18A2, SLC1A5, SLC22A12, SLC22A6, SLC25A21, SLC25A4, SLC5A2, SLC5A5, SLC6A1, SLC6A2, SLC6A3, SLC6A4, SMOX, SMS, SNAP25, SOAT1, SQLE, SRD5A2, SSTR2, SYK, TACR1, TBXA2R, TH, THRA, TLR2, TLR4, TLR7, TNF, TNFRSF1A, TNFRSF8, TNFSF13B, TNNI3, TOP1, TOP2A, TPH2, TPK1, TPMT, TPO, TRHR, TRPM8, TRPV1, TSHR, TSPO, TTR, TUBA1A, TUBB, TUBB1, TUBB3, TYMP, TYMS, TYR, UGCG, VAMP2, VDR, VEGFA, VKORC1, VWF, XDH, XIAP, ZNF160
Column: Supplemental_Table_S9.xlsx-Supplemental_Table_S9-Unnamed_10

Genes (598): A1CF, AADACL4, ACSM2B, ACTL9, ACTRT2, ADAD1, ADAM2, ADAM30, AFM, AGXT2, AICDA, ALPI, ALPP, ALX3, AMY1A, ANKRD30A, ANKRD31, ANKRD66, APOA5, ARL6, ASB10, ASB17, ASCL3, ASCL4, ASIC5, ASZ1, ATP5MGL, ATP6V1G3, ATXN7L3, AVP, BARHL2, BHLHA9, BMP10, BOD1L2, BOLL, BPIFA3, BPIFB3, BPIFB6, BRD1, BSPH1, BTG4, C11orf42, C16orf78, C16orf90, C1orf185, C1orf94, C20orf173, C2orf78, C4orf17, C4orf51, C7orf33, C9orf57, CABP2, CABP5, CAGE1, CALCA, CASR, CATSPERH, CCDC166, CCDC172, CCDC177, CCDC179, CCDC182, CCDC198, CCER1, CCL1, CCN1, CD1C, CDH9, CDKL4, CDRT15L2, CFAP141, CFC1B, CFHR2, CFHR5, CGB1, CHAT, CHD1, CHST14, CIMAP1A, CIMIP1, CKS1B, CLDN17, CLDN24, CLDN25, CLRN2, CLRN3, CNBD1, CPB2, CPLX4, CREB3L1, CRH, CRISP1, CRX, CRYBA2, CSH1, CSH2, CSN2, CSN3, CST11, CTCFL, CTXN2, CYP11B1, CYP11B2, DAO, DCAF1, DCAF4L2, DDI1, DDX47, DEFA1, DEFA1B, DEFA5, DEFA6, DEFB119, DEFB125, DEFB126, DEFB131A, DEFB131B, DEFB135, DLL4, DMBX1, DNAJB9, DNMT3L, DNTT, DPPA2, DPPA3, DPPA5, DPRX, DYDC1, EFCAB3, ENAM, ENTHD1, EPGN, EPYC, ETV3L, EVI2B, EVX2, EXOC1L, FABP9, FAM25C, FAM25G, FBXL19, FBXO47, FGF19, FGF21, FGF23, FGF6, FOXB1, FOXB2, FOXD1, FOXD4L3, FOXD4L5, FOXR1, FREY1, FRG2B, FRG2C, FTMT, GABRR3, GAPDHS, GARIN4, GAST, GCG, GCM2, GHSR, GIP, GJA10, GJA8, GJD4, GKN2, GLYATL3, GMCL2, GNGT1, GOLGA6A, GPR139, GPR148, GPR152, GPR171, GPR25, GPR31, GPX5, GPX6, GRAPL, GRIN1, GRXCR2, GSC2, GUCA2A, GYPA, H1-1, H1-5, H1-6, H2AC1, H2AC18, H2AC19, H2AC21, H2BC26, H3-4, HBG1, HDGFL1, HES3, HESX1, HIRA, HK3, HMHB1, HMX2, HNF4G, HNRNPCL1, HNRNPCL2, HNRNPCL3, HNRNPCL4, HORMAD2, HOXD12, HOXD4, HTN1, HTN3, HTR3D, HTR3E, IAPP, ID1, IFNA1, IFNA13, IFNA21, IFNA8, IFNB1, IFNG, IFNK, IFNL1, IFNL2, IFNL3, IFNW1, IL17A, IL21, IL22, IL22RA2, IL23R, IL26, IL3, IL31, IL5, INS, INSM2, IQCF1, IQCF5, KCNK18, KCNU1, KIF2B, KIRREL2, KMT2D, KPNB1, KRT25, KRT26, KRT28, KRT82, KRT9, KRTAP1-3, KRTAP10-1, KRTAP10-10, KRTAP10-11, KRTAP10-12, KRTAP10-3, KRTAP10-4, KRTAP10-5, KRTAP10-7, KRTAP10-8, KRTAP10-9, KRTAP12-1, KRTAP12-2, KRTAP12-3, KRTAP13-1, KRTAP17-1, KRTAP19-1, KRTAP19-3, KRTAP19-5, KRTAP19-8, KRTAP2-1, KRTAP2-4, KRTAP21-2, KRTAP24-1, KRTAP26-1, KRTAP29-1, KRTAP3-1, KRTAP3-3, KRTAP4-11, KRTAP4-2, KRTAP4-5, KRTAP4-7, KRTAP4-8, KRTAP5-3, KRTAP5-6, KRTAP9-2, KRTAP9-3, KRTAP9-8, KRTAP9-9, LACRT, LCE1A, LCE1B, LCE2B, LCE2C, LCT, LELP1, LGALS13, LGALS14, LGALS16, LHFPL4, LIN28A, LPO, LRRC26, LRRC72, LY6G6D, LY6L, LYZL2, MAGEL2, MARS2, MBD3L1, MBD3L3, MC3R, MCCD1, MED13L, MFRP, MLANA, MMP13, MOS, MRGPRX4, MRPL30, MS4A13, MSGN1, MT1B, MT1HL1, MUC17, MUC19, MUC5AC, MYF5, MYH4, MYH8, MYL10, MYLK3, MYZAP, NANOGNB, NBPF4, NCR2, NEUROD1, NEUROG1, NEUROG3, NICOL1, NKX2-4, NLRP5, NMS, NOBOX, NOTCH3, NOX3, NPBWR2, NPVF, NR1D1, NUTM2F, NXPH2, NXPH3, OCSTAMP, OOSP2, OPALIN, OPRD1, OR10A3, OR10A4, OR10A7, OR10G2, OR10G3, OR10G4, OR10H5, OR10J1, OR11G2, OR11H4, OR11H6, OR13C3, OR13C9, OR1D2, OR1F1, OR1G1, OR1J1, OR1L3, OR1N1, OR2AK2, OR2B6, OR2D2, OR2D3, OR2F1, OR2F2, OR2G6, OR2H1, OR2J3, OR2M4, OR2T2, OR2T27, OR2T5, OR3A3, OR4C6, OR4D1, OR4D5, OR4D6, OR4F5, OR51B4, OR51G2, OR51I1, OR51M1, OR51S1, OR52A1, OR52B2, OR52B4, OR52B6, OR52D1, OR52E4, OR52H1, OR52L1, OR52M1, OR52W1, OR56A3, OR56A4, OR56B1, OR5A1, OR5AC2, OR5B12, OR5B2, OR5B21, OR5C1, OR5H14, OR5H2, OR5H6, OR5J2, OR5K4, OR5V1, OR6A2, OR6B1, OR6C2, OR6C74, OR6M1, OR6S1, OR6T1, OR6V1, OR9A2, OR9G4, OTP, PANX3, PATE3, PAX2, PAX4, PAX7, PCBP2, PFN3, PGA4, PGA5, PLET1, PLSCR5, PMCH, PNLIP, POLQ, POTEB, POTEB2, POTEG, POTEH, POU4F2, PPIAL4G, PPP1R42, PRAMEF10, PRAMEF12, PRDM13, PRDM14, PRDM9, PRG3, PRM2, PRODH2, PROP1, PRPF40B, PRR23E, PSG11, PSG3, PSKH2, PTCRA, PTH, R3HDML, RAX, RBM12B, RFPL3, RGSL1, RHO, RNASE12, RNASE8, RPEL1, RPL10L, RPTN, RTL1, SAMD7, SCEL, SCGB1D4, SCP2D1, SEMG2, SEPTIN14, SEZ6, SFR1, SI, SLC17A6, SLC22A24, SLC22A6, SLC22A8, SLC25A31, SLC32A1, SLC35G3, SLC6A18, SNRPG, SOX14, SPACA1, SPATA31D1, SPATA31D3, SPATA31E1, SPDYE2B, SPDYE4, SPDYE6, SPO11, SPP2, SPRR4, SPZ1, SRSF11, STATH, STH, SUN5, SYCP1, TAAR2, TAS2R38, TAS2R40, TAS2R41, TAS2R42, TAS2R8, TBC1D28, TBPL2, TBR1, TBX21, TCF23, TCHHL1, TERB2, TEX36, TEX46, TGM6, TLX1, TMCO2, TMCO5A, TMEM114, TMEM174, TMEM202, TMEM207, TMEM210, TMEM239, TNF, TOP2A, TOPAZ1, TP53TG3, TP53TG3B, TRHR, TRIM43, TRIM43B, TRIM49B, TRIM51, TRIM60, TRIM67, TRIML1, TRPC7, TSGA13, TSPO2, TSSK1B, TWNK, TXNDC8, TYR, TYROBP, UBQLN3, UGT2A1, UGT2B10, UGT3A1, UNCX, USP17L1, USP17L3, USP17L4, USP17L8, VAX1, VHLL, VN1R2, VN1R4, VPREB1, VRTN, WFDC10A, WFDC8, YTHDC1, ZAR1L, ZC2HC1B, ZC3H11D, ZG16, ZMYM6, ZNF35, ZNF479, ZNF679, ZNF705A, ZNF735, ZNRF4, ZZZ3
Column: Supplemental_Table_S9.xlsx-Supplemental_Table_S9-Unnamed_12

Genes (312): ABHD13, ADD1, AGAP6, ALDH18A1, ANKLE2, ANKRD10, AQR, ARMC1, ARSA, ASNS, ATAD3B, ATF4, ATP2A2, AURKA, AXIN1, BARD1, BAX, BLM, BPNT2, BRCA2, BRD1, BRIP1, BYSL, CAMKK2, CAPNS1, CAPRIN1, CCDC97, CDC16, CDC25A, CDC34, CDC45, CDC6, CDC7, CDCA2, CDCA7, CDKN3, CDPF1, CDT1, CENPB, CENPH, CENPI, CENPK, CENPM, CENPW, CEP192, CHMP5, CIAO1, CIP2A, CKAP2, CKS1B, CKS2, CLEC16A, CMSS1, CPAP, CSTF1, CWC22, DBF4B, DCAF12, DCTN3, DDX18, DDX3X, DDX50, DDX51, DEPDC1B, DHX34, DHX37, DNA2, DNAJA3, DNAJC13, DSCC1, DSN1, DTL, DTYMK, DYNC1I2, E2F1, E2F2, E2F7, EBAG9, ECT2, EIF4H, ELAC2, ELOC, EMC2, ERCC6L, ERI1, ESCO2, ESPL1, ESYT2, EXO1, EZH2, FAM111B, FAM174C, FANCG, FANCM, FERRY3, FH, FOXJ2, GATAD2A, GGA1, GID8, GINS1, GNL3L, GPALPP1, GPATCH8, GPX4, GTF2F2, HAT1, HAUS5, HMGXB4, HROB, HSPA1A, HSPA1B, IARS2, INCENP, INTS2, INTS7, IQGAP3, KCTD9, KDM5C, KHDC4, KIAA2013, KIF4B, KLHL17, KNSTRN, KNTC1, KPNA2, LETM1, LETMD1, LIN9, LRRC40, LSM5, MAEA, MAP3K11, MARK2, MBD1, MCAT, MCM10, MCM4, MCM5, MCM6, MCM8, MEN1, METTL4, MEX3D, MFN2, MGRN1, MIS18BP1, MLF2, MLXIP, MMS19, MMS22L, MND1, MPHOSPH8, MRPL15, MRPL28, MRPL3, MSH2, MTFR2, MYBL2, MYL12B, NAA25, NACA2, NADK, NCAPG2, NCAPH2, NCBP1, NCLN, NDC1, NDUFB5, NEIL3, NEK2, NEMP1, NFX1, NICOL1, NIT2, NOC3L, NOC4L, NOL11, NOSIP, NR1H2, NSD2, NUP50, ORC1, ORC3, ORC6, OXR1, PABPC1L, PAK4, PANK4, PBK, PCMTD1, PDS5B, PHF8, PIF1, PIGG, PIK3R4, PIN1, PLXNB2, POC1A, POLA2, POLE, POLE2, POLR1B, POLR1E, POLR2H, POLR3A, PPWD1, PSMA7, PSMD8, PSRC1, PTCD3, RAB2A, RAD51AP1, RB1CC1, REEP4, RELA, RFC2, RFC3, RFWD3, RPP25L, RPS12, RUMY3, RUMY4, SAP18, SAP30, SCAP, SCYL1, SEC23IP, SENP5, SENP6, SEPHS1, SGTA, SHCBP1, SIGMAR1, SKA1, SKA3, SLBP, SLC25A36, SMC2, SMU1, SOCS4, SPC25, SPDL1, SPIDR, SSU72, STIL, STOML2, STXBP3, SUCLA2, SUGT1, SUPV3L1, TACC3, TAF2, TCF3, TERF1, TFG, THOP1, TIMELESS, TIMM50, TK1, TKT, TLK1, TM9SF2, TMEM230, TMEM238, TOMM22, TOPBP1, TPP2, TRAIP, TRIM28, TRMT10C, TRMT6, TRMU, TSEN34, TXN2, UBE2M, UBE2T, UBE2V2, UBE3C, UHRF1, UMPS, UNG, UPF3A, UQCC4, URB2, USP1, USP19, USP7, VCPIP1, VDAC2, VIRMA, VPS26A, VPS36, WDHD1, WDR18, WDR62, WDR70, WDR76, XPO4, XPO7, XRCC2, YWHAZ, ZBED4, ZBTB35, ZDHHC20, ZMYM3, ZNF213, ZNF324B, ZNF367, ZNF574, ZNF706, ZRSR2
Column: Supplemental_Table_S11.xlsx-Supplemental_Table_S11-Unnamed_1

Genes (278): AATF, ABCF2, ACACA, ACAP2, AFF4, AKAP17A, AKIRIN2, ALMS1, ANAPC2, ANP32A, ANP32E, APRT, ARFGAP1, ARHGEF1, ARID4A, ASXL2, ATF3, ATP13A1, ATP5F1B, ATP5F1C, ATP5MC1, ATRX, BAZ1B, BBLN, BRAT1, C1D, CASP8AP2, CCDC124, CCNG1, CCNI, CCT2, CCT3, CCT6A, CCT7, CCT8, CDK12, CDK2AP2, CEBPD, CHD6, CITED4, CLEC11A, CLPTM1L, CLTA, CMPK1, COX7A2L, CSDE1, CTR9, CWC27, CXXC1, CYBA, CYC1, DBI, DDX1, DDX10, DDX23, DEK, DGCR6L, DHX15, DHX9, DNAJB14, DNPH1, DNTTIP2, DRAP1, DST, DUS1L, DYNLL2, ECI1, EDF1, EIF3B, EIF3D, EPG5, ETNK1, FAAP100, FAM76B, FAM91A1, FASN, FASTK, FBRS, FBXW5, FIS1, FKBP2, FLNA, FRYL, FUBP1, FXR1, GANAB, GAR1, GATAD2B, GFPT1, GLG1, GOLT1B, GPAA1, GTF3C1, GUK1, HECTD1, HELZ2, HERPUD1, HIPK2, HNRNPR, HSP90AB1, HSPA13, HSPA5, HSPA9, HSPH1, HTATSF1, ICE1, IGF2R, ILF3, IPO7, KAT6A, KDELR1, KDM3B, KLF2, LARP1, LAS1L, LCOR, LEMD2, LIN7C, LMAN1, LMAN2, LSM14A, LTBP3, LYAR, MAGT1, MANF, MAP4, MDH2, MDM4, MED13, MEGF8, METAP2, METRN, MIDN, MIER1, MLLT1, MRFAP1, MROH1, MRPL45, MRPS21, MTCL2, MYH9, MZT1, NARS1, NBAS, NDUFA12, NDUFA5, NDUFAB1, NDUFAF8, NDUFB10, NDUFB4, NDUFS4, NDUFS6, NDUFV1, NUFIP2, NUS1, NXF1, OGDH, OGFR, PAF1, PARP1, PARP14, PAXX, PBDC1, PGGHG, PHF14, PHRF1, POMP, PPDPF, PPIA, PRKACA, PRP4K, PRPF6, PRR14L, PRRC1, PSMB1, PSMD2, PTAR1, PTGES3, PUM1, QTRT1, RALGAPB, RAN, RBX1, RC3H1, RERE, ROCK1, RPRD2, RPS16, RRBP1, RSL24D1, RTF1, SAFB, SAFB2, SCAF4, SCD, SCOC, SEC11A, SEC11C, SEC61G, SEL1L, SELENOS, SET, SETX, SF1, SF3B4, SF3B5, SF3B6, SKI, SLC25A6, SLC33A1, SLC33A2, SLC35B1, SMARCC1, SNAPC4, SNRPG, SP2, SPCS2, SPTSSA, SQLE, SRP9, SRRM1, SRRT, SRSF10, SRSF6, SRSF7, SSR2, SSR3, ST13, STIP1, STT3B, SUPT5H, SURF4, TAOK2, TCF20, THRAP3, TIAL1, TMED10, TMED9, TMEM106B, TMEM175, TMEM39A, TMUB1, TMX1, TNRC6B, TOMM20, TRA2A, TRA2B, TRAM1, TRIM33, TRMT1, UBE2B, UBXN1, UGGT1, ULK1, UNC93B1, UPF1, UPF2, UQCRC1, UQCRC2, USF3, USP24, USP47, UTP3, XAB2, XBP1, XPOT, XRN1, YJU2B, YTHDC1, ZBTB37, ZBTB7A, ZDHHC8, ZFPM1, ZMIZ1, ZMIZ2, ZNF316, ZNF414, ZNF609
Column: Supplemental_Table_S11.xlsx-Supplemental_Table_S11-Unnamed_2

Genes (134): A2ML1, AACS, ACTA1, AMY2A, ANXA8, APOBEC2, ATP4A, ATP4B, CACNA1S, CACNG1, CAPN14, CAT, CD3D, CD4, CEACAM7, CELA3A, CELA3B, CHRNA1, CKM, CLDN19, COL28A1, COMTD1, CPA1, CPA2, CPB1, CPLX2, CPT1A, CRNN, CSRP3, CTRB1, CTRB2, CTRC, CTSE, DIPK2B, DOHH, DSG3, FCAR, FCRL1, FLG2, FLT4, GFRA3, GKN2, GLT1D1, GPD1, GPR34, GRIK3, GRM4, H2AC19, HBD, HDC, HJV, IL18RAP, IL2RG, KCNQ2, KLHL40, KLK11, KLK13, KRT1, KRT2, KRT4, KRT5, KRT6A, KRT78, KRT85, KRTAP1-3, KRTAP3-1, LMOD2, MAL, MB, MUC21, MUC5AC, MYBPC2, MYBPC3, MYF6, MYH6, MYL11, MYL2, MYL3, MYOG, PADI1, PADI4, PDILT, PDX1, PHGR1, PIGR, PIRT, PKP1, PLA2G1B, PLP1, PNLIPRP1, POTEE, POTEF, PROK2, RAB44, RASGEF1C, REG1A, RHCG, RHEX, RPL3L, RXRG, S100A14, S1PR1, SBSN, SCML4, SCN3B, SERPINA12, SERPINB5, SFN, SLAMF6, SLC13A2, SLC25A20, SLC34A2, SLC6A19, SMYD1, SNCB, SORCS1, SPRR3, TCAP, TFF2, TGM3, TMPRSS11B, TMPRSS2, TNNC1, TNNC2, TNNT1, TRDN, TREML2, UGT2A3, VSIG1, WAS, XIRP2, XKR4, ZFPM1, ZNF831
Column: Supplemental_Table_S13.xlsx-Supplemental_Table_S13-Unnamed_1

Genes (106): ADAMTS2, ALG2, ALOX5, ALOX5AP, ARL1, ARL5B, C1orf162, CAVIN1, CCDC17, CCDC80, CD96, CDHR4, CFAP300, CFAP52, CIMAP3, COL5A2, COPG1, CPA4, CREBZF, CTSL, CXCL11, DNAH6, DNAI1, DNAI3, DNAJC3, EBP, ERRFI1, ETV7, EXO1, FABP4, FBP1, FCER1G, FOSB, FOXI1, GFPT1, GMPPA, GOLT1B, GPNMB, GPX2, H2AC6, H2AC8, H2BC5, HGD, HSD17B7, HSPA13, HYDIN, IKZF3, IQGAP3, KCNK3, KLF4, KLF6, KLF9, LAP3, LARP1B, LMAN1, LYPD3, MAGT1, MANF, MARCO, ME1, NCOA7, NDC80, NEK2, NFIL3, NFKBIZ, NRARP, ODAD4, OSTC, PBK, PCOLCE2, PIM2, PLIN2, PPARG, PPP1R15A, PRRC1, RAB36, RPL14, SDF2L1, SEC61G, SERPINF1, SKA1, SLC35B1, SLC5A1, SPC25, SPRR2D, SRP72, SSR2, SURF4, TALDO1, TCIM, TEK, TGM1, TMED10, TMED9, TMEM214, TMEM39A, TOMM7, TP63, TRIB1, TRIM29, TSC22D3, TTK, UBE2C, USO1, ZAP70, ZBTB16
Column: Supplemental_Table_S13.xlsx-Supplemental_Table_S13-Unnamed_2

Genes (166): AASS, ABHD17A, ABRA, ACSL1, ACTG2, ACTN2, ADAMTS1, AIF1, AIFM1, AOC3, ARID5B, ASPN, ATP5F1B, ATP5MC1, B2M, BCKDHB, BCL6B, BDH1, C1D, C1QA, C1QB, C1QC, C2CD4B, C3AR1, CALB2, CARD10, CCL2, CCR1, CD14, CD209, CD300LB, CD300LG, CD53, CDH19, CDH5, CDHR1, CEACAM8, CIART, CIDEA, CIDEC, CLDN1, CLDN5, COL1A2, COL22A1, COX5A, COX5B, CPA3, CSF3, CST7, CTSG, CTU1, CXCL1, CXCL2, CXCR1, CXCR2, CYBB, CYC1, DECR1, DEFA1, DEFA1B, DEFA3, DHTKD1, DLL4, ECHS1, EGFL7, ETFA, F13A1, FBLN5, FCGR3B, FFAR2, FFAR4, FH, FOLR2, FOXO3, FPR2, FPR3, GIMAP6, GLYAT, GOT1, GPAM, GZMA, HADHA, HSPA12B, ID1, IER5, IFI27, ITGAM, ITGAX, KLB, LCP1, LEP, LGALS12, LGALS7, LGALS7B, LILRB3, LILRB5, LYVE1, MALL, MEFV, MNDA, MPZ, MRC1, MRPL41, MS4A4A, MS4A6A, MSR1, MYBL2, MYCT1, NCBP2AS2, NCF2, NDUFAB1, NDUFB1, NDUFB10, NDUFS2, NDUFS6, NDUFV1, NHERF2, NOTCH3, OTUD1, PCK1, PDE3B, PDK4, PEX11A, PFKFB1, PLIN1, PSMB6, PSMC3, PTPRC, RAC2, RAPGEF5, RASIP1, RBP4, RERGL, RNASE6, RPL12, RPL7, RTP4, RUNX3, S100A12, S100A8, S100A9, S100B, SDHB, SEC11A, SLC11A1, SLC19A3, SLC2A3, SLC4A1, SLURP1, SNAI1, SOX18, SPI1, SUCLG1, SVEP1, TAMALIN, TEF, TMUB1, TOB2, TRARG1, TXNRD1, TYROBP, UQCRC1, UQCRC2, VSIG4, ZNF579, ZNF787
Column: Supplemental_Table_S13.xlsx-Supplemental_Table_S13-Unnamed_3

Genes (142): ACAP1, AGR2, AKR1B10, ALPI, ANO7, AOX1, AP1M2, APOL3, ATOH1, BHLHA15, BTN3A3, CBLC, CCL28, CD3E, CD5, CD6, CD8A, CDH17, CDHR5, CDK15, CDX1, CDX2, CENPM, CLCA1, CLDN18, CLEC14A, CLEC4D, CLRN3, CNN1, CNR2, CPNE5, CYYR1, DCN, DEPDC1B, E2F7, EAF2, EIF3D, EPB41L4B, EPCAM, EPS8L3, ERG, ESRP1, F2RL1, FABP1, FAM177B, FCGBP, FCMR, FCRL5, FEV, FHL1, FLNA, GDA, GINS1, GPA33, GUCA2A, GUCA2B, H1-2, H2AC13, HEPACAM2, HERPUD1, HPGDS, INA, IRF4, ITIH3, JPH2, KCNH2, KLHL6, KRT19, LAX1, LCK, LGALS4, LLGL2, LMNB1, LTB, MEI1, MEP1A, MEP1B, MISP, MIXL1, MOGAT3, MS4A10, MS4A2, MS4A8, MUC13, NCS1, NFE2, NR4A2, NSDHL, NSG2, NUGGC, PCSK9, PDLIM7, PKP3, PLAAT4, PLK4, POC1A, POU2F3, PRDM1, PRR15L, PTTG1, RAB25, RASAL3, RBP2, RFX6, RSL1D1, RUMY3, SACK1E, SCGN, SEC24D, SEL1L, SELL, SH2D6, SIRPG, SLAMF7, SLC17A4, SLC26A3, SLC35F1, SLC44A4, SORBS1, SPDEF, ST14, ST6GALNAC1, SYNPO2, TENT5C, TFF3, THEMIS, TIE1, TJP3, TLR10, TMEM45B, TMIGD1, TNFRSF17, TPM2, TPSAB1, TREM1, TSPAN8, TUBAL3, UBASH3A, UBE2J1, VSIG2, XBP1, ZG16
Column: Supplemental_Table_S13.xlsx-Supplemental_Table_S13-Unnamed_4

Paper: PMC12401056 (part 2 of 3)
